Paper: PMC7862327
Gene lists read by software from the paper's tables and supplementary files (Rummagene). Names were converted to human gene symbols, whatever the organism studied; row order is not kept.

Column: Data_Sheet_1.docx-1-Table_2_Summary_of_genomic_findings_in_FCD_1
Caption: headings specific to each database was used. The search queries applied were included as **Supplementary Table 1**  Click here for additional data file
Genes (16): PIK3CA, RHEB, STXBP1, KCNT1, NPRL2, AKT3, PIK3C2B, PIK3C3, SCN1A, TSC1, HTR6, PTEN, IRS1, DEPTOR, DEPDC5, AKT1
